Gene lists read by software from the paper's tables and supplementary files (Rummagene). Names were converted to human gene symbols, whatever the organism studied; row order is not kept.

Genes (10): VCAM1, MUC1, PTGS2, FGB, FOLR1, MMP7, SST, ERBB4, C3, ATP12A
Column: AJI-88-e13607.nxml--Gene_Symbol
Caption: between RIF and normal endometrium and to figure out the key genes, we uploaded **2**  Summary of hub genesUp‐regulated genesPTGS2ATP12AMUC1ERBB4FOLR1Down‐regulated genesFGBSSTVCAM1MMP7C3

Genes (236): NFIB, ALDH3B2, CTSZ, CREB3L1, IKZF2, NALF2, GBP1, SERPINB9, RNASE4, TSC22D3, SH3RF2, CDC14A, SLC16A6, NUP153, RSPO3, CABYR, NLRP5, PLA2G2A, SMAD9, CPT1A, PDE6A, SCGB1D2, RBP4, CATSPERB, CA4, GP2, SORBS2, PIWIL2, HOMER2, MLPH, CES4A, UNC5CL, SPINT3, IGFBP1, PPP1R1B, MPPED2, FXYD4, ANKRD55, BST2, LPAR3, ASS1, PAPSS2, TMED6, PHF8, SLC4A7, SULT2B1, SLITRK6, RAB27B, FXYD2, TFPI2, WWC1, WNK4, CYP3A5, PROM2, SLAIN1, GADD45A, SPINK2, TXNDC16, MMP7, TNNC1, TMEM144, ST3GAL6, CDH3, CDH13, PLA2G4F, MCOLN2, OCA2, IRX3, PTGS1, RANBP17, TM4SF4, ITGAD, SULT1E1, FAM107A, TTC39A, ATP6V0E2, PENK, IMPA2, SMTNL2, PAEP, SERPINA5, LYPD3, PRL, ABCC3, TCN1, HGD, CALB2, SLC1A1, BIRC3, NNMT, ADARB2, STXBP6, CPXM2, NR4A2, PIK3C2G, SERPINA4, TRPM6, PNMT, PAPOLA, DUOXA1, FOLR1, FGB, MPZL2, SUSD4, PGBD5, SLC39A14, GPX3, MUC1, OPRK1, KCNK13, CYP26A1, EDNRB, SLC26A7, S100A9, FBLN5, ATP12A, PPARGC1A, DUOX1, NFIA, GMPR, SLC24A4, SLC39A2, SLC7A4, LATS1, RARRES1, COL9A2, CNN1, HAPLN1, MGP, SGCD, GLT1D1, KCNG1, EHF, SPINK1, COMP, DPP4, ENTPD3, SLC15A2, CA12, TSPAN8, STX19, AKR1B10, SLC46A2, TMEM92, COTL1, ANK3, PTGS2, CAMP, GNG4, MAP2K6, EFEMP1, SLITRK5, FUS, CAPN6, PRKAG2, CAV2, CWH43, SLC43A3, SERHL2, DNER, SST, DOK5, SLC25A48, NKD2, PCDH17, VTCN1, CKMT2, SYT13, LRRC1, PDZD8, MMP26, CD55, MOGAT1, ACTA2, ANKRD36, VCAM1, RAD54B, BCL2L10, ADAMTS8, CSRP2, MARK2, OFD1, PEBP4, LBP, SQLE, MFAP4, PLCH1, FAM110C, CBLC, OR7A5, NTRK3, TM7SF2, PCSK6, OVOL1, MFSD6, CDKN3, C4BPA, ERBB4, EDA, PKHD1L1, LIF, GAST, TTC21A, GAS1, UNC5B, HLA-DOB, LCN12, SOX6, PRR15L, XDH, GJA1, HSD11B2, ENPP3, ALPL, XK, SLC43A1, KCNK2, TFCP2L1, OAS2, NPR3, CDH16, SLC25A29, KLHL31, AOX1, NEBL, SOX7, CTNNA2, SCGB1D1, HABP2, KRT8, TNFAIP6, SIDT1, C3, GABRA2, CHST4, MUC16
Column: AJI-88-e13607-s004.xlsx-RIF_VS_Control-TABLE_S2_236_differentially_expressed_genes_between_RIF_and_control_group
Caption: up‐regulated while 85 genes were down‐regulated in the RIF group (Figure 1C and Table **S2**)  Supporting information  Click here for additional data file

Paper: PMC9786880
